Paper: PMC6493217
Gene lists read by software from the paper's tables and supplementary files (Rummagene). Names were converted to human gene symbols, whatever the organism studied; row order is not kept.

Column: zjev-8-1603048.nxml--Unnamed_1
Caption: cargo [58]. From UC samples, 29 proteins were found in this top 100 list (**Table 1**)  EVs proteins recovered from UC samples and ODG fractions (F1 to F8) compared with top 100 proteins from ExoCarta website. Proteins were ranked according to their abundancy of identification in exocarta. Protein IDs and gene names are reported. In bold: proteins found at least one time in EVs issued from leech microglia. Underlined in red: proteins from ODG EV-rich fractions, which are reported in Exocarta as microglial proteinsGene nameCD9PDCD6IPHSPA8GAPDHACTBANXA2CD63SDCBPENO1HSP90AA1TSG101PKMLDHAEEF1A1YWHAZPGK1EEF2ALDOAHSP90AB1ANXA5FASNYWHAECLTCCD81ALBVCPTPI1PPIAMSNCFL1PRDX1PFN1RAP1BITGB1HSPA5SLC3A2HIST1H4AGNB2ATP1A1YWHAQFLOT1FLNACLIC1CCT2CDC42YWHAGA2MTUBA1BRAC1LGALS3BPHSPA1AGNAI2ANXA1RHOAMFGE8PRDX2GDI2EHD4ACTN4YWHABRAB7ALDHBGNASRAB5CARF1ANXA6ANXA11ACTG1KPNB1EZRANXA4ACLYTUBA1CTFRCRAB14HIST2H4AGNB1THBS1RANRAB5APTGFRNCCT5CCT3AHCYUBA1RAB5BRAB1ALAMP2ITGA6HIST1H4BBSGYWHAHTUBA1ATKTTCP1STOMSLC16A1RAB8AMYH9MVPTotal64
Genes (100): A2M ACLY ACTB ACTG1 ACTN4 AHCY ALB ALDOA ANXA1 ANXA11 ANXA2 ANXA4 ANXA5 ANXA6 ARF1 ATP1A1 BSG CCT2 CCT3 CCT5 CD63 CD81 CD9 CDC42 CFL1 CLIC1 CLTC EEF1A1 EEF2 EHD4 ENO1 EZR FASN FLNA FLOT1 GAPDH GDI2 GNAI2 GNAS GNB1 GNB2 H4C1 H4C14 H4C2 HSP90AA1 HSP90AB1 HSPA1A HSPA5 HSPA8 ITGA6 ITGB1 KPNB1 LAMP2 LDHA LDHB LGALS3BP MFGE8 MSN MVP MYH9 PDCD6IP PFN1 PGK1 PKM PPIA PRDX1 PRDX2 PTGFRN RAB14 RAB1A RAB5A RAB5B RAB5C RAB7A RAB8A RAC1 RAN RAP1B RHOA SDCBP SLC16A1 SLC3A2 STOM TCP1 TFRC THBS1 TKT TPI1 TSG101 TUBA1A TUBA1B TUBA1C UBA1 VCP YWHAB YWHAE YWHAG YWHAH YWHAQ YWHAZ
